Paper: PMC7191747
Gene lists read by software from the paper's tables and supplementary files (Rummagene). Names were converted to human gene symbols, whatever the organism studied; row order is not kept.

Column: 40249_2020_664_MOESM2_ESM.docx-0-Gene; 40249_2020_664_MOESM1_ESM.docx-0-Gene
Caption: unconditional logistic regression analysis showed that 14 SNPs of IL18R1, IL1A, STAT1, LTA, IFNGR1, MBL**2**  Additional file 2: Table S2.. Association analysis of 64 SNPs in the IL-10, IL18R1, IL1A, IL1B, STAT1, SLC11A1, SP110, IL12B, LTA, TNF, IFNGR1, MBL2, VDR, IL27, CCL2, IL12RB1, IFNGR2 and TLR8 genes under a dominant and recessive genetic model
Genes (18): CCL2, IFNGR1, IFNGR2, IL10, IL12B, IL12RB1, IL18R1, IL1A, IL1B, IL27, LTA, MBL2, SLC11A1, SP110, STAT1, TLR8, TNF, VDR
